Gene lists read by software from the paper's tables and supplementary files (Rummagene). Names were converted to human gene symbols, whatever the organism studied; row order is not kept.

Genes (44): CLDN8, FBN1, MS4A2, MARCO, MSR1, SELE, FCGR3A, CNN1, LUM, VWF, SLC12A1, SLC22A8, UMOD, TMEM72, GZMB, MS4A1, MIOX, CD3E, PVALB, PIM2, MYH11, FOXP3, TMEM213, CEBPE, TMEM174, HDC, SLC2A1, IL3RA, CR2, COL3A1, KIR2DL4, CD68, IL17A, CD8A, ACTA2, CD19, NAT8, PECAM1, ACTG2, MRC1, CD163, AQP2, CD34, CD4
Column: 13148_2022_1319_MOESM1_ESM.xlsx-Sheet1-Marker
Caption: Human Protein Atlas database. Firstly, immunohistochemical staining showed that for the BCAM protein in **1**  Additional file 1: Table S1. Markers for different cell types in scRNA-seq

Genes (684): MAGI1, PTP4A3, PDGFRB, RAMP2, HSPA12B, MAL, AEBP1, SLPI, CYBB, SPARCL1, ROBO4, ARVCF, CCR1, GAS6, SCGB1D2, EOMES, ENPP2, GRB10, ECSCR, CASQ2, PLVAP, RHOB, DOCK9, CCL18, STEAP3, SLC6A19, FOS, PCDHB4, CXCL13, ABCC2, SPRY4, GC, GPR4, PKN3, COL4A1, RGS5, DOCK6, C1R, TMEM233, RGCC, CHST9, GCNT3, TPSAB1, IRAG1, IGLL5, POPDC2, COL21A1, KCNE3, CLDN5, NGFR, ITGA8, RNF208, AFAP1L1, RBPMS2, INMT, GBP5, BHMT, ANGPT2, BASP1, FILIP1, PGF, LAYN, DCHS1, TM4SF1, CHST1, SH2D3C, KIF26A, RAI2, TAMALIN, C1QL4, SYT13, PCK1, PNMA6A, PCDH10, ICAM2, ARHGEF17, NRGN, CSPG4, CD93, ARAP3, PSAT1, LDB2, CALHM6, THSD1, FGFBP2, BCAM, PLEK, DMKN, EFS, CPA4, SMIM24, STAT1, TCF21, LILRB4, COL23A1, RASIP1, C1orf210, DNASE1L3, PLPP1, PTPRB, SEMA6B, KCNK5, CACNA1H, PRR15L, NR4A1, FAM107A, GDA, JUND, P2RY10, CDKN1C, MSR1, TP53I11, TAGLN, DKK3, BMP6, CA4, LAMB2, PARM1, JAG1, EPAS1, MASP1, PPP1R14D, TGFB1I1, ID1, BGN, CXCR6, BCL6B, ESAM, ID3, TMEM72, PTH1R, AUTS2, RERGL, TCF7L1, EFNB2, CLEC18B, CYSLTR2, RNASE1, IGF2, APOLD1, TLR2, MANSC1, MGST1, HIGD1B, PLAT, ADCY4, IL20RB, ARHGAP23, TBX2, TFF3, APOC1, BTNL9, TEK, HOXD9, HEY1, COL25A1, CLEC1A, CDCP1, CRIP2, MARCKSL1, EGFL7, CCL14, ABCG2, SIRPG, DACH1, HEY2, RNF186, CES3, ADGRL4, SAMSN1, KANK2, C11orf86, FAM162B, GJA4, ECRG4, TRIB2, SLAMF7, RAB25, ID4, SEMA3G, EFCC1, DLL1, USHBP1, RAPGEF5, ZBED2, VWF, CHST7, BHLHA15, NPR3, SOD3, C3orf70, ADAMTS7, THY1, HLA-DOA, NDRG2, LYZ, PRND, TNFSF13B, BMP4, SPOCK1, EMX2, ABTB3, GSN, CLDN3, C2, APOB, PHGDH, ESPN, BSPRY, FGF1, INSR, ARC, EBF3, AVPR2, C11orf96, SLC44A4, TBX3, CDH13, FGG, FLT1, ANKRD22, JAM3, SOX17, GPNMB, FGA, RCAN2, PYGM, CD38, LINGO1, KDR, LDLRAD2, CRTAM, MMP28, PLCL1, EXOC3L1, BUB1, CKB, MZB1, SDS, PLG, BIRC3, TBXA2R, CD34, PALM, HEYL, IGFBP2, RNASE2, EDN1, MGAM, KISS1R, COXFA4L2, NGF, RFLNB, ISYNA1, FGB, MYL3, SNAI1, PPP1R1A, TCF15, WNT6, ITPKB, CD163, FUT1, TIE1, OLFML2A, FBLN2, FABP4, HP, TCIM, COX4I2, FOSB, PRAME, CD27, HSPG2, KCNA5, SLIT3, REM1, TMEM255B, PI3, PALMD, PPP1R14A, HYAL2, TNXB, ME1, NFASC, CPNE7, SPAAR, ATP1B2, CCR5, NR3C2, TPPP, INHBB, EPHA2, PEAR1, S1PR1, COL18A1, MARCO, NAT8, SAA2-SAA4, JUP, RAMP3, ZNF423, GPR15LG, DNER, CD8B, LAMC3, PDE7B, CDH16, WFDC1, LRRC4B, PTPRC, NOTCH1, PTGIR, TPM2, TMEM125, SEMA6D, RHOJ, LZTS1, NRARP, SLC6A3, VSIG4, CD8A, SLAMF8, JAG2, FYN, C2CD4C, PCDH17, LAMA5, FRY, FDCSP, EBF4, SOCS2, SCARF1, CPNE5, LRRC17, NOS3, PROM1, ITPRIP, EFNB3, VEGFA, PRKG1, UNC5B, TPSB2, F2RL3, MFSD2A, PDE9A, SCN4B, PIK3AP1, ALDOB, KLF2, SELP, RAPGEF4, SAA1, BEX1, SLAMF6, FASLG, EPCAM, RASL12, SLC16A11, TRIL, PDCD1, GABRD, HLA-DQA1, CCN1, C1S, TSPAN7, ECE1, TLE2, AQP1, SOX18, MFGE8, APOD, LIMS2, IRF6, RGL3, SLC9A3, NPDC1, CAVIN1, CLMP, SLC45A4, STAC2, FXYD6, UBD, COX7A1, AGTR1, KANK3, IGF2BP3, LTBP3, GPR174, EDNRB, TNFRSF4, JUNB, KCNE4, CX3CL1, ARHGEF15, TMEM174, PCDH1, HRC, SLC17A4, NHERF2, HSD11B2, MYCT1, IER2, TRAT1, WLS, SCD5, EMP1, ADGRF5, TMEM150C, PLAC9, CALCRL, FCGR3A, NRIP2, FCGR1A, NPR1, KCNN3, SCARA3, SEMA3C, PLXNA2, IFNG, INKA1, ADCY5, CD248, GFPT2, LRRC32, TIGIT, PRR29, MCAM, ADAMTSL2, PKHD1, PLN, CITED4, A2M, HOXD8, TESC, MGP, FBLN5, C14orf180, WSCD1, ANKRD65, ITM2C, KRT7, IL3RA, MUC20, DPEP1, MAT1A, SLCO2A1, RRM2, EPHB4, GPR3, CD84, SOX7, TMEM204, WTIP, THEMIS, ITGA7, P2RY8, ACE, ADGRA2, TAL1, CCDC8, CXCL9, VWA1, ATOH8, PIK3R3, HTRA4, REN, C1QB, GIPC3, FOXF1, PLXND1, UMOD, FBXL16, PCDH12, SEMA3F, ALPL, ZNF711, CRP, KDELR3, TCEAL2, VSIG2, FAM43A, NTN4, GJC2, SLC38A5, GGT6, ADRA2B, SHE, GGT5, BEX5, TMEM47, CHI3L2, PCGF2, SOX13, ASPG, MATN2, TNFRSF9, CDC42EP2, AIM2, RPS6KA2, SLC22A12, FOXC2, ALDH1L1, PPP1R13B, MMRN2, CYS1, SLC7A7, PTPRH, LAG3, CXCL11, CXCL10, SLC22A6, GFOD1, NPY1R, GPIHBP1, HOXB5, DOC2B, S1PR5, FLT4, HOXD10, ACKR1, ZNF853, NYNRIN, MYH11, DLX5, ENG, TLR8, PODXL, ATP1A2, SH2D1A, RASAL1, LMO2, CYP4X1, EVI2A, IGFBP1, MMP15, SCGB3A1, CDH5, EBF1, CNN1, SNED1, ANO1, ESM1, RAPGEF3, CSRNP1, MCF2L, APLNR, CDC42EP5, SAMD11, GJA1, SCGN, PAEP, MEDAG, ACVRL1, CYGB, SCN4A, RBP7, ERG, TACSTD2, RIPOR3, RARRES1, TOX, KDF1, SOD2, APCDD1, PTN, JAM2, GRIK3, FAM110D, KRT17, FOXS1, NPL, RASD1, SPRY1, GPR20, AMN, ANGPTL2, HID1, SST, EFHD1, KIF2A, NOVA2, ADAMDEC1, OR2I1, MYOZ1, EMP2, MSI1, SLC5A8, LARGE2, SGCA, DLL4, ITGA9, CYP4A11, CAVIN2, KITLG, AOC1, CD70, COL15A1, PDGFB, INHBE, FGD5, FCN3, CCM2L, CLEC3B, CRACDL, SHANK3, GNG7, GATA2, CYYR1, ATP6V1B1, NXPH4, TCF4, MOCOS, KCNQ1, TINAGL1, CCN2, LMTK1, PDLIM4, BCL2A1, PLA2G2D, CXCL5, ADSS1, KIF12, NES, SAA2, IGFBP7, LBP, FATE1, EDN2, LIPE, COL4A2, KCNJ1, TMEM88, SMTN, CPAMD8, JCHAIN, EMCN, AQP9, F2, MECOM, FHL5, GDF6, LHFPL6, TNIP3, NFATC4, GJA5, CCDC85B, GZMK, APOH, TPPP3, TIMP3, NR2F1, PDGFD, SLC44A2, FYB1, CASKIN2, DIPK2B, GALNT15, ELN, SLC14A1, PNMA3, ALPK3, LMOD1, CCDC3, NOTCH4, SULT1C4, DIPK1B, HLA-DOB, HES1, CLEC14A, CD200R1, CD3D, TNS2, FAM167B, GIMAP8, PDE2A, FRZB, CD2, SHC2, HES4, NOTCH3, GJB2, RGS7BP, PECAM1
Column: 13148_2022_1319_MOESM4_ESM.xlsx-BCAM文章-Supplementary_Table_4-Gene
Caption: expressed genes between the BCAM-low and BCAM-high subgroups based on the TCGA database (Fig. **4**)  Additional file 4: Table S3. Differential genes between the BCAM-low and BCAM-high subgroups

Paper: PMC9361577
